Paper: PMC9355506
Gene lists read by software from the paper's tables and supplementary files (Rummagene). Names were converted to human gene symbols, whatever the organism studied; row order is not kept.

Column: Table2.XLSX-Sheet1-genelist
Caption: Click here for additional data file
Genes (33): BAZ1A, PURG, FBXL20, SC5D, KRT14, STEAP2, SLC39A10, DLGAP2, GLO1, DHX8, TENT5A, TPST1, MOV10L1, SANBR, XKR5, ERGIC2, RABEP1, PHC3, SERPINE3, ZNF709, NCOA3, UBR1, RBM18, THAP9, TAF3, REEP3, PPIP5K2, ZNF485, C3orf38, SGMS2, PCNX4, MACIR, DSG4

Column: Table2.XLSX-Sheet1-Unnamed_9
Caption: Click here for additional data file
Genes (10): RABEP1, NCOA3, PPIP5K2, SC5D, STEAP2, ZNF709, TAF3, DHX8, SGMS2, GLO1
